Paper: PMC3181269
Source: Rummagene, which extracts columns of genes from supplementary tables. Genes are given as human symbols even where the study used another organism, and not in the table's order.

Column: v1.xml-Table_1-Unnamed_0
Genes (8): AGPAT1, AGPAT2, AGPAT3, GNPAT, GPAM, GPAT2, GPAT3, GPAT4

Column: v1.xml-Table_2-Unnamed_0
Genes (8): AGPAT1, AGPAT2, AGPAT3, AGPAT4, AGPAT5, GPAT4, LPCAT2, LPCAT4
